Gene lists read by software from the paper's tables and supplementary files (Rummagene). Names were converted to human gene symbols, whatever the organism studied; row order is not kept.

Genes (14): RBMX, EIF4B, MBNL1, KHDRBS3, FUS, ELAVL1, RBMY1A1, SNRPA, ACO1, SRSF9, NONO, SRSF10, SRSF1, YTHDC1
Column: 13041_2020_680_MOESM3_ESM.xlsx-Bionformatic_analysis_5_UTR-Unnamed_2
Caption: being the largest = 660 nt, exon 2a = 226 nt, exon 2b = 4**3**  Additional file 3. Recognition sequences and p values of the bioinformatic analysis of each 5’UTR BDNF exon using RBPDB database

Genes (14): KHDRBS3, QKI, YTHDC1, SRSF9, SRSF2, FUS, YBX1, SRSF10, ELAVL1, EIF4B, MBNL1, RBMX, SRSF1, KHSRP
Column: 13041_2020_680_MOESM3_ESM.xlsx-Bionformatic_analysis_5_UTR-Unnamed_10
Caption: being the largest = 660 nt, exon 2a = 226 nt, exon 2b = 4**3**  Additional file 3. Recognition sequences and p values of the bioinformatic analysis of each 5’UTR BDNF exon using RBPDB database

Genes (15): FUS, QKI, SRSF1, SRSF2, RBMX, EIF4B, PABPC1, YTHDC1, MBNL1, SRSF10, KHSRP, ELAVL1, SRSF9, KHDRBS3, YBX1
Column: 13041_2020_680_MOESM3_ESM.xlsx-Bionformatic_analysis_5_UTR-Unnamed_18; 13041_2020_680_MOESM3_ESM.xlsx-Bionformatic_analysis_5_UTR-Unnamed_26
Caption: being the largest = 660 nt, exon 2a = 226 nt, exon 2b = 4**3**  Additional file 3. Recognition sequences and p values of the bioinformatic analysis of each 5’UTR BDNF exon using RBPDB database

Genes (12): MBNL1, YTHDC1, FUS, RBMX, EIF4B, KHDRBS3, SRSF1, ELAVL2, YBX1, RBMY1A1, NONO, ELAVL1
Column: 13041_2020_680_MOESM3_ESM.xlsx-Bionformatic_analysis_5_UTR-Unnamed_34
Caption: being the largest = 660 nt, exon 2a = 226 nt, exon 2b = 4**3**  Additional file 3. Recognition sequences and p values of the bioinformatic analysis of each 5’UTR BDNF exon using RBPDB database

Genes (12): NONO, KHDRBS3, RBMX, MBNL1, RBMY1A1, SRSF1, FUS, EIF4B, SRSF9, ACO1, KHSRP, RBM4
Column: 13041_2020_680_MOESM3_ESM.xlsx-Bionformatic_analysis_5_UTR-Unnamed_42; 13041_2020_680_MOESM3_ESM.xlsx-Bionformatic_analysis_5_UTR-Unnamed_58
Caption: being the largest = 660 nt, exon 2a = 226 nt, exon 2b = 4**3**  Additional file 3. Recognition sequences and p values of the bioinformatic analysis of each 5’UTR BDNF exon using RBPDB database

Genes (6): RBMX, MBNL1, EIF4B, FUS, KHDRBS3, ELAVL1
Column: 13041_2020_680_MOESM3_ESM.xlsx-Bionformatic_analysis_5_UTR-Unnamed_50
Caption: being the largest = 660 nt, exon 2a = 226 nt, exon 2b = 4**3**  Additional file 3. Recognition sequences and p values of the bioinformatic analysis of each 5’UTR BDNF exon using RBPDB database

Genes (13): YBX1, YTHDC1, KHDRBS3, SRSF1, SRSF10, RBMX, HNRNPA1, NONO, KHSRP, FUS, MBNL1, EIF4B, ELAVL1
Column: 13041_2020_680_MOESM3_ESM.xlsx-Bionformatic_analysis_5_UTR-Unnamed_66
Caption: being the largest = 660 nt, exon 2a = 226 nt, exon 2b = 4**3**  Additional file 3. Recognition sequences and p values of the bioinformatic analysis of each 5’UTR BDNF exon using RBPDB database

Genes (13): KHDRBS3, YTHDC1, RBFOX1, SRSF9, KHSRP, SRSF1, FUS, ELAVL1, EIF4B, RBMX, SRSF10, MBNL1, YBX1
Column: 13041_2020_680_MOESM3_ESM.xlsx-Bionformatic_analysis_5_UTR-Unnamed_74
Caption: being the largest = 660 nt, exon 2a = 226 nt, exon 2b = 4**3**  Additional file 3. Recognition sequences and p values of the bioinformatic analysis of each 5’UTR BDNF exon using RBPDB database

Paper: PMC7805101
